Paper: PMC11275410
Gene lists read by software from the paper's tables and supplementary files (Rummagene). Names were converted to human gene symbols, whatever the organism studied; row order is not kept.

Column: genes-15-00901.nxml-Table_1-Gene
Genes (24): RPS6KA3, NHS, HCCS, CDKL5, RS1, MSL3, IL1RAPL1, CLCN4, STS, PIGA, PDHA1, FANCB, MID1, PHEX, PTCHD1, ARX, GK, NR0B1, AP1S2, SMS, TRAPPC2, OFD1, ANOS1, CNKSR2
